Source: Rummagene, which extracts columns of genes from supplementary tables. Genes are given as human symbols even where the study used another organism, and not in the table's order.

Genes (5): HOXC8, MXD4, DDIT4, REC8, PIK3R3
Column: 41590_2026_2526_MOESM7_ESM.xlsx-ChIP_primers_list-Gene

Paper: PMC13652738
